Paper: PMC7472844
Gene lists read by software from the paper's tables and supplementary files (Rummagene). Names were converted to human gene symbols, whatever the organism studied; row order is not kept.

Column: Data_Sheet_1.docx-3-Software_and_Algorithm
Caption: (SYSU) Cancer Center, Guangzhou, China, in 2015. The detailed clinical data are summarized in **Supplementary Table 1**  Click here for additional data file
Genes (16): PDK1 FGF11 PKM PFKFB2 G6PD PFKFB3 LDHA GAPDH ALDOA PFKFB4 PFKFB1 PGK1 SLC2A1 GPI MYC HK2

Column: Data_Sheet_1.docx-5-Abbreviations
Caption: (SYSU) Cancer Center, Guangzhou, China, in 2015. The detailed clinical data are summarized in **Supplementary Table 1**  Click here for additional data file
Genes (20): HK2 PFKFB3 NPC1 PFKFB2 PFKFB1 GPI PDK1 ALDOA MFN1 LDHA PFKFB4 PGK1 SLC2A1 G6PD MFN2 FGF11 TLR1 TOMM20 PKM GAPDH
